Paper: PMC9931374 (part 2 of 2)
Source: Rummagene, which extracts columns of genes from supplementary tables. Genes are given as human symbols even where the study used another organism, and not in the table's order.

Column: pdig.0000151.s026.xlsx-mutation_mRNA_association-mutated_gene
Caption: [81] and CRISPR-Cas9 [82] are reported. Unlike tumor datasets, expression coherence and CNV-mRNA associations (**S10A and S10B Table**)  Validation outcomes on CCLE and Achilles data.A: mRNA expression coherence scores of Gene Groups. Calculation results based on all cancer cell lines and the cancer cell lines derived from the 33 cancer types in TCGA are reported. B: CNV-mRNA expression expression association strengths. C: Recurrent mutation-mRNA expression association strengths. D: Recurrent DNA methylation-mRNA expression association strengths. E: Recurrent microRNA expression-mRNA expression association strengths. F: Recurrent protein phosphorylation-mRNA expression association strengths. G: Drug response-mRNA expression association strengths. H: Sorted perturbed genes in Achilles data that appear in Fig 9C and 9D. I: Gene Set enrichments of Achilles data gene clusters that appear in Fig 9C and 9D. J: Sorted candidate drug target genes in each perturbed gene cluster.(XLSX)  Click here for additional data file
Genes (106): ABCA6 ABCC9 AKAP8 ALK ANK1 ANK3 APBA2 AR ASCC3 ASTN1 ATM BAZ1B BCLAF1 BPTF BRCA1 BRD4 CDK12 CHD5 COL6A3 CREBBP CREM CSMD1 CTBP1 CUBN DCC DNAH5 DSP DST EGFR EP300 EPHB1 ERCC2 ESR1 EZH2 FLG FLNC FOXP2 GRIK2 GTF3C1 HFM1 HNF4G HTT IFI16 IKZF1 KIF1A KMT2C KMT2D KRAS LAMA1 LAMA4 LCT LRP1B LRP2 MACF1 MAP2 MED12 MED13 MKI67 MUC16 MUC17 MUC5B MYH7 NCOA6 NCOR1 NEDD1 NF1 NFE2L2 NINL NOTCH1 NRAS NUP210 OBSCN PDGFRA PDGFRB PIK3CA PKD1 PLEC PLXNA2 PML POLR2A PRKCG PRKDC PTPN13 PTPN14 PTPRB PTPRM RB1 RIF1 ROS1 RYR3 SCN5A SIN3A SMAD4 SMARCA4 SOX11 SPTA1 SVEP1 SYNE1 SYNE2 TAF1L TFAP2B TIAM1 TP53 TRRAP TTN ZNF521

Column: pdig.0000151.s026.xlsx-methylation_mRNA_association-methated_gene
Genes (99): ABCD1 ALX1 AMH ANGPTL2 AQP1 CACNA1H CCNA1 CCRL2 CD34 CD40 CD48 CDH4 CDO1 CFTR CHAD CLDN4 DLG2 DNASE1L1 DYDC1 DYNLT5 EFS EOMES EPHX3 EYA4 F2RL3 FERD3L FFAR2 FOXG1 GALR1 GATA4 GCM2 GHSR GPRASP1 GPX7 GYPC H3C6 HAAO HAND2 HOXA2 HOXA7 HOXA9 HOXD10 HOXD12 HOXD4 HOXD9 HPN ICAM4 IL12RB1 ITGA4 KCNA3 KCNB1 LAT LMO2 MAGEA1 MSC NEFH NKX6-2 NPY NR0B1 NRK NRXN1 OSM OTX2 PAEP PAX3 PITX2 POU3F4 POU4F2 PPP1R14A PRAME PRDM14 PRTN3 QRFPR RBP1 RPS8 SFN SFRP2 SHANK1 SIX6 SLC5A7 SOX1 SOX17 SOX3 SPAG6 SPARC STAT5A SYCP1 TAC1 TBX5 TLX1 TLX3 TSSK3 WT1 ZIC1 ZNF132 ZNF154 ZNF578 ZNF677 ZSCAN23

Column: pdig.0000151.s026.xlsx-Achilles_perturbed_genes-gene
Genes (1996): A4GALT AAK1 AAMP ABCE1 ABCF1 ABCG1 ABCG4 ABL1 ABT1 ACACA ACAD9 ACLY ACO2 ACP1 ACP3 ACSL3 ACTB ACTG1 ACTL6A ACTN1 ACTN4 ACTR1A ACTR2 ACTR3 ACTR8 ADA2 ADAM10 ADAM18 ADAR ADCY4 ADD1 ADGRG6 ADGRG7 ADNP2 ADPRHL1 ADRM1 ADSL ADSS2 AFDN AFF1 AFF4 AFG3L2 AGO2 AGPAT1 AGPS AHCY AHCYL1 AJUBA AK2 AKT1 AKT2 ALAS1 ALG10B ALG11 ALG5 ALG6 ALOX5AP AMD1 AMFR AMH AMOTL2 ANAPC1 ANAPC11 ANKHD1-EIF4EBP3 ANKK1 ANKRD11 ANKRD17 ANKRD26 ANKRD49 ANKS3 ANLN ANP32B ANXA3 AP2B1 AP2M1 AP2S1 AP3D1 APBB3 APH1A API5 ARCN1 ARF1 ARF4 ARF6 ARFGAP3 ARHGAP1 ARHGAP11A ARHGAP21 ARHGAP29 ARHGAP35 ARHGEF12 ARHGEF7 ARID1A ARID2 ARID4B ARID5B ARIH1 ARL6IP1 ARL8B ARNT ARPC2 ARPC3 ARPC4 ARRDC2 ASF1A ASH1L ASH2L ASL ASNS ATAD3B ATF3 ATF5 ATF6 ATF7IP ATG4B ATM ATMIN ATOX1 ATP1A1 ATP1A3 ATP1B3 ATP5F1A ATP5F1E ATP5MC1 ATP5ME ATP5MF ATP5MF-PTCD1 ATP5MG ATP5PD ATP5PF ATP5PO ATP6V0B ATP6V0D1 ATP6V1B2 ATP6V1H ATP7B ATP8B1 ATR ATXN2L ATXN7 AXL AZIN1 B4GALT5 BAG6 BAIAP2L1 BAIAP3 BANF2 BARHL1 BAZ1B BBS7 BCAR1 BCAR3 BCAS2 BCKDHB BCL10 BCL11A BCL2L1 BCL3 BCL6 BCL9L BCLAF1 BCR BCS1L BECN1 BET1 BFSP1 BICRA BID BIRC5 BIRC6 BLM BLVRB BMI1 BMPR2 BMS1 BNC2 BOLA3 BOP1 BPTF BRCA1 BRD2 BRD3 BRD4 BRD7 BRK1 BROX BTBD7 BUB1 BUB1B BUD13 BYSL C19orf53 C1D C1orf174 C1orf198 C3orf38 C6orf136 C8G CA14 CAB39 CABLES2 CAD CADPS CALB2 CALM2 CAND1 CAP1 CAPNS2 CAPRIN1 CAPZB CARD14 CARM1 CASP8 CASZ1 CBFB CBLB CBLL1 CCAR1 CCBE1 CCDC6 CCM2 CCNA2 CCNC CCND1 CCND3 CCNE1 CCNF CCSAP CCT5 CCT8 CD164L2 CD9 CDC14A CDC25B CDC27 CDC37 CDC40 CDC42 CDC42EP3 CDC42SE1 CDC5L CDC7 CDCA5 CDH11 CDH2 CDH3 CDK1 CDK11A CDK13 CDK6 CDKN1A CDKN1B CDKN1C CDKN2C CDS2 CDYL CEBPA CEBPB CEBPZ CELF1 CENATAC CENPA CENPC CENPE CENPF CENPT CENPW CEP120 CEP290 CEP55 CEP57 CERT1 CETN1 CFAP299 CFHR3 CFL1 CFLAR CGA CHCHD2 CHD1 CHD2 CHD4 CHD7 CHEK1 CHERP CHKA CHMP4B CHMP5 CHMP6 CHMP7 CHTOP CHUK CIAO2B CIAPIN1 CIB3 CIC CIP2A CKAP5 CKMT2 CLDN20 CLDN5 CLK3 CLNS1A CLPP CLTC CLUH CMIP CMPK1 CNBP CNKSR1 CNKSR3 CNOT10 CNOT4 CNOT6 CNOT7 CNOT9 CNTROB COA1 COG1 COG3 COG7 COIL COL17A1 COL1A1 COMMD10 COMMD3-BMI1 COPA COPB2 COPE COPG1 COPS2 COPS3 COPS4 COPS5 COPS6 COPS7A COPS8 COPZ1 COQ9 CORO1C COX11 COX4I1 COX7B2 COX7C CPD CPSF1 CPSF4 CPSF6 CPSF7 CRACR2B CRB3 CREBBP CRK CRKL CRLS1 CRNKL1 CRYBA4 CS CSK CSNK1A1 CSNK2A1 CSNK2B CSRNP1 CTCF CTDSPL2 CTF1 CTNNA1 CTNNAL1 CTNNB1 CTNNBL1 CTNND1 CTRL CUL1 CUL3 CUL5 CXCL1 CXXC1 CYB5A CYB5B CYB5R4 CYC1 CYFIP1 CYLD CYP26B1 CYTH3 D2HGDH DAP3 DAPK3 DAZAP1 DBF4 DBT DCDC2 DCK DCPS DCTN2 DCTN3 DCTN5 DCUN1D5 DDA1 DDB1 DDHD2 DDIT4L DDX19B DDX21 DDX39B DDX46 DDX47 DDX5 DDX51 DDX52 DDX54 DDX6 DDX60 DGKA DGKB DHDDS DHODH DHPS DHRS13 DHX15 DHX16 DHX30 DHX9 DIAPH3 DIDO1 DKK2 DLAT DLC1 DLD DLG5 DLGAP5 DLST DMAC1 DMBT1 DMXL2 DNAAF1 DNAAF2 DNAJB12 DNAJC11 DNAJC14 DNAJC19 DNAJC21 DNAJC7 DNM1L DNM2 DNTTIP2 DOCK10 DOCK4 DOK4 DOK6 DOP1A DPAGT1 DPF2 DPH1 DPH2 DPM2 DPM3 DPY30 DR1 DRAP1 DROSHA DSTN DUOX1 DUOX2 DUSP11 DUSP7 DUT DYNAP DYNC1I2 DYNC1LI2 DYNLRB1 DYRK1A DYRK3 E2F1 E2F3 E2F7 E4F1 EBNA1BP2 ECHS1 ECSIT ECT2 EDF1 EEF1A1 EEF1AKMT3 EEF2K EFCAB7 EFTUD2 EGFR EGLN1 EHMT2 EIF1 EIF2AK1 EIF2AK3 EIF2AK4 EIF2B1 EIF2B3 EIF2B4 EIF2B5 EIF2S1 EIF3C EIF3D EIF3F EIF3G EIF3H EIF3L EIF4E EIF4E2 EIF4EBP1 EIF4G1 EIF5A EIF5AL1 EIF6 ELAC2 ELAVL1 ELF1 ELK3 ELL ELOB ELOVL1 ELP3 ELP4 EMC2 EMP2 ENO1 ENOX1 ENSA ENY2 EP300 EP400 EPAS1 EPC2 EPHA2 EPHA5 ERBB3 ERBIN ERC1 ERCC2 ERH ERP44 ESR2 ETAA1 ETHE1 ETV6 EXOC3 EXOC8 EXOSC1 EXOSC3 EXOSC6 EXOSC9 EZH2 FAF2 FAM120A FAM153A FAM20C FAM32A FAM53C FAM89A FANCD2 FARSA FASN FASTKD5 FAT1 FBL FBXL12 FBXL13 FBXL17 FBXL5 FBXO42 FBXO5 FBXW7 FCER1A FCHO2 FCMR FCN2 FDPS FECH FEM1B FERMT1 FERMT2 FGFR1 FGFR1OP2 FHL2 FIP1L1 FKBP8 FLI1 FLII FMC1-LUC7L2 FNTA FOCAD FOXA1 FOXC1 FOXM1 FOXP4 FOXR1 FOXRED1 FRS2 FTSJ3 FUBP1 FURIN FXR1 FXYD7 GAB1 GADD45B GAK GALNT2 GAPDH GAR1 GAREM1 GART GAS2L1 GATAD1 GATAD2A GBF1 GCKR GCLM GCN1 GCSAML GEMIN2 GEMIN4 GET1 GFUS GGPS1 GH1 GINS1 GIT1 GJA3 GLCCI1 GLDC GLIS3 GLUL GMNN GNAI2 GNB1 GNB2 GNG4 GNL1 GNL3 GOLGA6A GOLGA6L6 GOLGA7 GOLT1B GOSR1 GOT1 GOT2 GPATCH1 GPI GPR107 GPR155 GPR27 GPS1 GPX4 GRB2 GRHL2 GRK2 GRPEL1 GRSF1 GSE1 GSK3A GSK3B GSPT1 GSR GSTM5 GTF2E2 GTF2F1 GTF2H5 GTF2IRD1 GTF3A GTF3C2 GTF3C3 GTPBP4 H2AZ1 H2AZ2 HACL1 HADHA HADHB HAO2 HARS2 HASPIN HAT1 HAUS1 HAUS2 HAUS6 HAX1 HBS1L HCN1 HDAC3 HDAC7 HDAC9 HDGF HEATR1 HEATR5B HECA HECTD1 HELLS HES1 HGS HIPK1 HIRA HK2 HM13 HMGB1 HMGCL HMGN4 HNF1A HNF1B HNRNPA1 HNRNPA2B1 HNRNPA3 HNRNPAB HNRNPD HNRNPF HNRNPH1 HNRNPH3 HNRNPL HNRNPM HNRNPU HOMER2 HRAS HS2ST1 HSCB HSPA14 HSPA8 HSPA9 HSPD1 HTT HUS1 IARS2 ICAM3 ICE2 ICOSLG IER3IP1 IFI30 IFTAP IGF1R IK IL1RAP IL1RN IL20RA IL22RA1 IL22RA2 ILF2 ILK IMMP2L IMMT IMPDH2 IMPG1 INCENP ING2 ING3 INO80 INO80B INPP4B INPP5A INPPL1 INS INTS6 INTS7 INTS9 IPO11 IPO13 IPO5 IPO9 IQGAP1 IQGAP3 IRF1 IRF2 IRF2BP2 IRF2BPL IRF3 IRF5 IRS2 IRX5 ISCA1 ISCA2 ITCH ITFG1 ITGA3 ITGA9 ITGAV ITGB1 ITGB3 ITGB5 ITPR1 ITPRID2 IYD JAK1 JTB JUNB JUP KARS1 KAT2A KAT6A KATNB1 KCMF1 KCNC2 KCNIP2 KCNJ5 KCNK16 KCNQ2 KCTD8 KDM1A KDM2A KDM5B KEAP1 KGD4 KHDRBS1 KHSRP KIAA0825 KIDINS220 KIF11 KIF18A KIF20A KIF20B KIF22 KIF23 KIF2B KIF2C KIFC1 KIN KLF16 KLF5 KLHDC2 KLHDC3 KLHL11 KLHL7 KLHL9 KLK4 KLRC4 KMT2A KMT2B KMT2C KMT2D KNL1 KNTC1 KPNA2 KPTN KRAS KRT13 KRT77 KRTAP1-3 LAMA3 LAMB4 LARP6 LARP7 LARS2 LATS1 LATS2 LBR LDAH LDLRAD3 LDLRAD4 LDLRAP1 LENG8 LGALS12 LHX8 LIAS LIG1 LIMD1 LIN28B LIN52 LMNA LMNB1 LONP1 LPIN1 LRCH4 LRFN4 LRP10 LRP8 LRPPRC LSM2 LSM3 LSM4 LSM6 LTAP1 LYN LYPLAL1 MAD2L1 MAEA MAF1 MAGOH MAK16 MALT1 MAP1LC3B2 MAP2 MAP2K1 MAP2K3 MAP2K4 MAP3K1 MAP3K11 MAP3K3 MAP3K7 MAP4K4 MAPK1 MAPK14 MAPKAP1 MAPKAPK2 MAPRE1 MARCHF5 MARCHF8 MARF1 MARK2 MARS2 MAS1 MAX MAZ MBNL1 MBTD1 MCAT MCM2 MCM3AP MCM4 MCM5 MCM6 MCRS1 MCUR1 MDC1 MDH2 MDM4 MDN1 MECOM MED1 MED10 MED16 MED19 MED20 MED22 MED23 MED24 MED25 MED7 MED8 MED9 MEFV MEN1 MEP1A METAP1 MFN2 MGAT3 MGST2 MICB MICOS10 MICU1 MIDEAS MINK1 MIX23 MKLN1 MKRN2 MLC1 MLLT1 MLLT3 MLST8 MMACHC MMP15 MMP21 MMP27 MMS22L MOB3A MOB3C MOB4 MORN1 MPHOSPH8 MPRIP MRNIP MRPL1 MRPL11 MRPL12 MRPL13 MRPL15 MRPL17 MRPL18 MRPL19 MRPL20 MRPL21 MRPL22 MRPL23 MRPL24 MRPL32 MRPL34 MRPL35 MRPL36 MRPL37 MRPL38 MRPL39 MRPL40 MRPL42 MRPL51 MRPL52 MRPL58 MRPS10 MRPS11 MRPS14 MRPS15 MRPS2 MRPS22 MRPS23 MRPS24 MRPS27 MRPS28 MRPS31 MRPS33 MRPS34 MRPS5 MRPS6 MRPS9 MRS2 MSI2 MTARC1 MTCH2 MTHFD1 MTHFD1L MTHFD2 MTMR12 MTNAP1 MTO1 MTOR MTPAP MTREX MTRF1L MTX1 MVD MXI1 MYADM MYB MYBBP1A MYBL1 MYBL2 MYBPH MYC MYF5 MYH9 MYL12A MYL12B MYO18A MYO9B NAA15 NAA25 NAA35 NAA50 NABP2 NACA NACA2 NACC1 NADK NAF1 NAMPT NANS NAP1L1 NAPA NAPG NARS2 NASP NAT8 NBN NCAPD3 NCBP1 NCBP2 NCKAP1 NCLN NCOA2 NCOA4 NCOA5 NCOA6 NCOR1 NCOR2 NDC1 NDC80 NDUFA10 NDUFA11 NDUFA2 NDUFA5 NDUFA8 NDUFA9 NDUFAB1 NDUFB2 NDUFB3 NDUFB7 NDUFS1 NDUFS2 NDUFS3 NDUFS5 NDUFS7 NDUFS8 NDUFV1 NDUFV2 NEDD9 NEK1 NEMF NEMP1 NEUROG3 NF1 NF2 NFAT5 NFATC1 NFE2L1 NFE2L2 NFIB NFIC NFKB1 NFKBIA NFRKB NIBAN2 NICN1 NIPBL NIT2 NKTR NLE1 NMD3 NME6 NMT1 NOB1 NOL10 NOL6 NOL7 NOLC1 NOM1 NOP16 NOP9 NPAT NPC1 NPEPPS NPHP1 NPRL2 NR0B2 NR1H2 NR2C2 NRBP1 NRP1 NSD2 NSF NSL1 NUAK1 NUCLEOLIN NUDCD3 NUMA1 NUP133 NUP43 NUP50 NUP54 NUP58 NUP62 NUP85 NUP88 NUP93 NUS1 NUTM2G NXF1 NXT1 OGDH OGFOD1 OGFR OLFM2 OLIG1 OMA1 ONECUT1 OR10S1 OR1N2 OR2L3 OR4K17 OR52R1 OR52W1 ORC1 ORC2 OSBP OSGEP OTUB1 OTUD4 OXA1L PA2G4 PABPC1 PABPC4 PABPN1 PACRGL PAFAH1B1 PAFAH1B3 PAK2 PANX3 PAPOLG PAQR9 PARD3 PARD6B PARN PARS2 PATJ PAWR PAX8 PC PCBP1 PCDHA10 PCGF3 PCIF1 PCK2 PCM1 PCNA PCNT PCSK7 PDCD10 PDCD11 PDCD7 PDCL3 PDE3B PDGFB PDIA3 PDLIM7 PDS5B PER1 PES1 PEX5 PEX6 PF4 PFAS PFKP PFN1 PGAM1 PHACTR4 PHB2 PHF14 PHF5A PHIP PHLDA1 PHLDA2 PHLPP1 PHYHIP PI4KA PIAS1 PIAS2 PICALM PIK3C3 PIK3CA PIK3CB PIK3R1 PIK3R2 PIK3R4 PIM1 PINX1 PIP5K1A PIP5K1B PKD2 PKHD1 PKM PKMYT1 PKN2 PKNOX1 PKP3 PKP4 PLCB3 PLEC PLEKHA6 PLEKHB2 PLK1 PLK4 PLPP2 PLPP4 PLRG1 PLXNA1 PMPCA PMPCB PNISR PNPT1 POC1A PODXL POGLUT2 POLD1 POLE2 POLG POLQ POLR1A POLR2A POLR2B POLR2C POLR2D POLR2E POLR2F POLR2G POLR2H POLR2I POLR2M POP5 POU4F1 PPA2 PPARG PPAT PPIE PPIL1 PPIL2 PPM1A PPM1B PPM1D PPM1G PPP1CA PPP1R10 PPP1R11 PPP1R12A PPP1R14B PPP1R15B PPP1R2 PPP1R7 PPP1R8 PPP2CA PPP2R1A PPP2R2A PPP2R2B PPP2R5C PPP2R5D PPP2R5E PPP4C PPP4R1 PPP4R2 PPP6C PPP6R3 PPRC1 PPWD1 PRAMEF7 PRB4 PRC1 PRDM1 PRDX1 PRELID3B PRICKLE4 PRIM1 PRKAB1 PRKACA PRKAR1A PRKCE PRKCI PRKRA PRMT3 PRP4K PRPF3 PRPF38B PRPF39 PRPF4 PRPF8 PRR14L PRR19 PRRC2C PRRG2 PSIP1 PSMA7 PSMB1 PSMB10 PSMB4 PSMB5 PSMB6 PSMC1 PSMC5 PSMD1 PSMD12 PSMD2 PSMD3 PSMD6 PSMG1 PSMG2 PSMG3 PTBP1 PTCD3 PTEN PTGES3 PTK2 PTMA PTP4A1 PTP4A2 PTPA PTPN1 PTPN11 PTPN12 PTPN14 PTPN23 PTPRK PTRH2 PTX3 PUF60 PUM1 PXN PYGO2 QKI QRICH1 QSER1 RAB10 RAB18 RAB1A RAB5A RAB5C RAB6A RABGGTA RAC1 RAD17 RAD50 RAD51 RAD51C RAD51D RAF1 RALA RALGAPA1 RANBP2 RANBP9 RANGAP1 RAP1A RAP1B RAPGEF1 RAPGEF2 RAPGEF6 RARA RASD1 RASSF4 RAVER1 RB1CC1 RBBP4 RBM15 RBM19 RBM22 RBM25 RBM26 RBM39 RBM47 RBM8A RBX1 RC3H2 RCC1 RCC1L RCC2 RCL1 RCOR1 RDH14 RDH8 RELA REPS1 RERE REXO1 REXO2 RFC2 RFC3 RFC4 RFFL RGPD1 RGR RGS19 RHO RHOA RHOG RING1 RINT1 RMI2 RMND5A RNASE1 RNF146 RNF150 RNF40 RNF7 RNPS1 ROBO4 ROCK1 ROCK2 RPA1 RPA2 RPAP1 RPF2 RPIA RPL17 RPL17-C18orf32 RPL21 RPL22 RPL27A RPL30 RPL37 RPL41 RPL8 RPN2 RPP14 RPRD2 RPS18 RPS20 RPS27 RPS5 RRAGA RRAGC RRAS2 RREB1 RRP1 RRP12 RRP9 RRS1 RSF1 RSPH10B2 RSRC2 RSU1 RTF1 RTKN2 RTN3 RTRAF RUNX1 RUNX2 RUVBL2 RXRA S100A12 S100A5 SACS SAFB SAMD4B SAMM50 SAP30 SAR1A SAR1B SARNP SARS2 SART1 SART3 SASS6 SATB2 SAV1 SAXO6 SBNO1 SCAF8 SCAP SCD SCFD1 SCN2B SCO1 SCO2 SCRT2 SCYL3 SDCCAG8 SDHA SDHC SDHD SEC13 SEC23A SEC61A1 SEC62 SEH1L SENP2 SENP6 SENP7 SEPHS2 SERAC1 SERBP1 SERTAD1 SETD2 SETD3 SETMAR SF1 SF3A1 SF3A2 SF3A3 SF3B1 SF3B2 SF3B4 SF3B6 SFN SFPQ SFSWAP SGO1 SGO2 SGPL1 SH2B3 SH3PXD2A SHOC2 SIAE SIAH1 SIK1 SIK2 SIK3 SIN3A SIN3B SIX5 SKA1 SKIC2 SKIC8 SKIL SKP2 SLBP SLC1A5 SLC20A1 SLC20A2 SLC22A13 SLC24A4 SLC25A21 SLC25A3 SLC26A1 SLC26A8 SLC29A3 SLC30A9 SLC33A1 SLC35A3 SLC35D3 SLC38A1 SLC38A2 SLC39A1 SLC39A7 SLC3A2 SLC4A1AP SLC4A4 SLC7A1 SLC7A5 SLC8A1 SLC9A8 SLIRP SLTM SLU7 SLX9 SMAD4 SMAP1 SMARCA2 SMARCA4 SMARCA5 SMARCB1 SMARCC1 SMARCC2 SMARCD1 SMARCE1 SMC4 SMG7 SMN2 SMOX SMU1 SMURF1 SNAI2 SNAP23 SNAP25 SNAPC1 SNAPC3 SNCAIP SNRK SNRNP25 SNRNP40 SNRNP70 SNRPB2 SNRPC SNRPD1 SNRPF SNX27 SNX5 SOD1 SOD2 SOS1 SOS2 SOX10 SOX13 SOX30 SP1 SPAG4 SPC24 SPC25 SPCS2 SPECC1L SPINT1 SPINT2 SPPL3 SPR SPRED2 SPTAN1 SPTBN1 SPTLC2 SQOR SRCAP SRGN SRP19 SRP54 SRP68 SRP9 SRPRA SRRM1 SRRT SRSF6 SRSF9 SSBP1 ST13 STAG1 STAMBP STAT3 STIM2 STK11 STK17A STK24 STMN2 STOML1 STRA6 STRAP STRIP2 STX4 STXBP3 STYX SUB1 SUCLA2 SUCLG1 SUGP1 SUPT5H SUPT6H SUPV3L1 SURF4 SUZ12 SWAP70 SYMPK SYNCRIP TAAR2 TACC3 TAF11 TAF13 TAF4 TAF4B TAF5L TAF6L TAF8 TAL2 TAOK1 TAOK2 TARDBP TARS1 TAS1R2 TAS2R42 TAS2R50 TBC1D22A TBCE TBL1XR1 TBL3 TBP TBX2 TCAP TCEA1 TCF12 TCF15 TCF20 TCF3 TCF7L2 TCOF1 TCP1 TEAD1 TEAD3 TEK TENT2 TERF2 TESK2 TET1 TFAM TFAP2A TFAP2C TFAP4 TFG TFIP11 TFRC TGIF1 TGIF2 TGOLN2 THAP11 THOC3 THOC5 THOC7 THRAP3 TIAL1 TIMM13 TIMM8B TJP1 TKT TLE3 TLE5 TLK2 TLN1 TLX2 TM9SF2 TMA16 TMED10 TMED2 TMED7 TMEM107 TMEM182 TMEM186 TMEM209 TMEM263 TMOD3 TNIP3 TNKS TNKS2 TNPO1 TNPO3 TNS3 TNS4 TOMM22 TOMM40 TOP2A TOP3A TOPBP1 TP53 TP53BP1 TP53BP2 TP63 TP73 TPCN1 TPR TPT1 TPX2 TRAF3 TRAF6 TRAIP TRAPPC12 TRAPPC4 TRAPPC6B TRAPPC8 TRERF1 TRIM24 TRIM28 TRIM38 TRIM5 TRIO TRIP13 TRIR TRMT10A TRMT10C TRMU TRPM7 TRPS1 TRRAP TSC1 TSC2 TSC22D2 TSG101 TSLIG1 TSTD2 TTC5 TTC7B TTF1 TTK TUBA1C TUBB TUBB4B TUBG1 TUFM TXLNA TXN TXN2 TXNDC17 TXNL1 TXNL4A TYR U2AF1 UBA3 UBA52 UBAP2L UBC UBE2C UBE2D1 UBE2D2 UBE2D3 UBE2H UBE2I UBE2J2 UBE2M UBE2N UBE2O UBE2Q1 UBE2R2 UBE2S UBE3A UBE3D UBE4A UBL7 UBP1 UBR4 UBR5 UFC1 UFM1 UMPS UPF1 UQCC1 UQCRB UQCRC1 UQCRC2 UQCRQ URB1 URB2 URI1 UROD USE1 USH1G USP12 USP14 USP15 USP25 USP3 USP32 USP34 USP37 USP5 USP7 USP8 USPL1 UTP15 UTP4 UTP6 UTRN UVRAG UXS1 VAC14 VARS2 VCL VCP VGLL4 VMP1 VPS13A VPS13D VPS18 VPS25 VPS26A VPS28 VPS36 VPS4A VPS4B VWA1 VXN WARS1 WASF2 WASHC5 WBP2NL WDHD1 WDR12 WDR18 WDR20 WDR26 WDR36 WDR46 WDR5 WDR75 WDR77 WFDC1 WHRN WIPF2 WNK1 WSB1 WSB2 WTAP WWC2 WWTR1 XAB2 XPO7 XPOT XPR1 XRCC4 XRCC6 XXYLT1 YAP1 YBEY YBX1 YES1 YIF1A YIPF5 YME1L1 YWHAE YWHAG YWHAZ ZBTB40 ZBTB7A ZBTB7B ZC3H11A ZC3H13 ZC3H18 ZC3H7A ZCCHC9 ZCRB1 ZDHHC21 ZDHHC22 ZEB2 ZFAND3 ZFP36L1 ZFP36L2 ZFP91 ZFPM1 ZFR ZHX1 ZIK1 ZMIZ1 ZMYM2 ZMYM4 ZMYND11 ZMYND15 ZNF18 ZNF2 ZNF212 ZNF326 ZNF384 ZNF423 ZNF433 ZNF454 ZNF460 ZNF483 ZNF524 ZNF532 ZNF565 ZNF621 ZNF638 ZNF644 ZNF687 ZNF787 ZNF789 ZP3 ZSCAN1 ZSWIM2 ZW10 ZWINT

Column: pdig.0000151.s026.xlsx-candidate_drug_targets-Unnamed_1
Genes (208): AAK1 ABCG1 ADAM10 ADCY4 AHCYL1 AKT1 AKT2 AP2B1 AP2S1 AP3D1 APH1A ARF4 ARF6 ARL8B ARPC2 ATP1A1 ATP1A3 ATP1B3 ATP6V0D1 ATP6V1B2 ATP7B ATP8B1 AXL BBS7 BMPR2 C8G CALB2 CASP8 CCSAP CD9 CDH11 CDH2 CDH3 CENPF CEP55 CFL1 CFLAR CHUK CLDN5 CLTC CNKSR3 COL17A1 CORO1C CRB3 CRKL CTNNA1 CTNNB1 CTNND1 CYLD CYTH3 DCDC2 DCTN3 DGKB DLC1 DNAAF1 DNM1L DNM2 DUOX1 DUOX2 ECT2 EEF1A1 EFCAB7 EGFR EMP2 ENOX1 EPHA2 EPHA5 ERBB3 ERC1 EXOC3 FAT1 FCER1A FCHO2 FERMT1 FERMT2 FGFR1 FRS2 GJA3 GNAI2 GNB1 GNB2 GNG4 GRB2 GSR HAX1 HCN1 HMGB1 HSPA8 ICAM3 ICOSLG IGF1R IL1RAP IQGAP1 IQGAP3 ITGA3 ITGA9 ITGAV ITGB1 ITGB3 ITGB5 IYD JTB JUP KCNC2 KCNIP2 KCNJ5 KCNK16 KCNQ2 KCTD8 KHDRBS1 KIF18A KIF20A KPNA2 KRAS LDLRAP1 LRFN4 LRP10 LRP8 LYN MAEA MAP2 MAP2K4 MAPK1 MAPRE1 MARK2 MAS1 MEP1A MICB MLC1 MMP15 NF2 NPC1 NUMA1 OLFM2 PARD3 PARD6B PCDHA10 PDGFB PICALM PIK3C3 PIK3R4 PIP5K1A PKD2 PKHD1 PKN2 PLK4 PLXNA1 PODXL PRKACA PRKAR1A PRKCI PRRG2 PTEN PTK2 PTPRK RAB18 RAC1 RALA RANGAP1 RAPGEF2 RAPGEF6 RDH8 REPS1 RGR RHO RHOA SCN2B SLC1A5 SLC20A1 SLC20A2 SLC22A13 SLC24A4 SLC25A3 SLC26A1 SLC26A8 SLC33A1 SLC38A1 SLC38A2 SLC3A2 SLC4A4 SLC7A1 SLC7A5 SLC8A1 SNAP25 SNCAIP SNX5 SOD1 SPTBN1 STAMBP STRA6 STX4 STXBP3 TAS1R2 TEK TERF2 TFRC TJP1 TM9SF2 TMED10 TRAF3 TRAF6 TRAPPC4 TRPM7 USP8 UTRN WASF2 XPR1 YES1

Column: pdig.0000151.s020.xlsx-consensus_artery_levels_degrees-molecule
Caption: higher and lower levels are close to effectors and targets respectively. S5 Fig and **S4A Table**  Consensus Artery Network information of integrated hierarchical association structure.A: Consensus Artery Network. B: Levels and degrees of nodes in the Consensus Artery Network. C: Enriched Gene Sets and pathways in the Consensus Artery Network.(XLSX)  Click here for additional data file
Genes (351): ABL1 ACACA ACTA1 ACTG1 ACTL6A ACVR1 AKT1 AKT2 APC APCS APP AR ARID3A ASCL1 ASH2L ATF1 ATF2 ATF3 ATF7IP ATM ATP1A1 ATXN1 BAG6 BAP1 BATF BAZ2A BCL2 BCL3 BCL6 BCLAF1 BPTF BRCA1 BRD2 BRD4 BTK CABIN1 CAD CALM1 CAMK2G CAPN1 CASP3 CASP7 CCDC85B CCND1 CCNT1 CCNT2 CCR1 CCR5 CD2 CDH1 CDK1 CDK2 CDK3 CDK4 CDK5 CDK7 CDK9 CDKN1A CDKN2A CEBPB CHD1 CHD2 CHD9 CHDH CHEK2 CHUK COPS5 COPS6 CPSF1 CREB1 CREBBP CSNK2A1 CSNK2A2 CTBP1 CTCF CTNNB1 CXXC1 DDIT3 DDX3X DHX30 DNA2 DNMT1 E2F1 E2F2 E2F4 E2F6 EBF1 EED EEF1D EGFR EGR1 EIF4EBP1 EIF4G1 EIF6 ELF1 ELF3 ELP2 EP300 EPHB2 ESR1 ETS1 EWSR1 EZH2 FBXW7 FGF4 FHL2 FOS FOXA1 FOXA2 FOXG1 FOXM1 FOXO1 FOXO3 FUS FYN GABPA GAPDH GATA1 GATA2 GATA3 GBF1 GCG GSK3A GSK3B GTF2F1 GTF2H1 GTF2I H2AC6 H3-4 HDAC1 HDAC2 HDAC3 HDAC5 HDAC7 HIF1A HMGA1 HMGB1 HNF4A HNF4G HNRNPK HNRNPU HOXA9 HSP90AA1 HSPA1A HSPA4 HTT IGSF1 IKZF1 JUN JUND KCNA2 KCNH2 KDM5B KLF11 KLF4 KLK2 KMT2D KPNA2 KPNA3 LAP3 LCK LMNA LYN MAD1L1 MAFF MAFK MAP2K1 MAP3K1 MAP3K8 MAPK1 MAPK14 MAPK15 MAPK3 MAPK7 MAPK8 MAPK9 MAX MAZ MDM2 MDM4 MED1 MEF2C MET MITF MTOR MXI1 MYC MYH9 MYOD1 NCKIPSD NCOA3 NCOR1 NCOR2 NF1 NFATC1 NFE2 NFE2L2 NFIC NFKB1 NFYA NFYB NINL NLK NOTCH1 NPM1 NR1I2 NR2F2 NR2F6 NR3C1 NR3C2 NRF1 NTRK3 PA2G4 PAK2 PARP1 PAX5 PAX6 PBRM1 PCGF2 PCM1 PDX1 PIM1 PIN1 PKLR PKM PKN1 PLAU PLCG1 PML POLA2 POLR2A POU2F1 PPP2CA PRDM1 PRKAA1 PRKAA2 PRKACA PRKCA PRKCD PRKCE PRKCZ PRKDC PRKG1 PRPF31 PRPF8 PRTN3 PTPN11 PTPN6 RAC1 RACK1 RAD21 RAF1 RAN RB1 RBBP4 RBBP5 RELA REST RET RIT1 RPL35A RPS6 RPS6KA1 RPS6KA3 RPS6KA5 RPS6KB1 RUNX1 RUNX2 RUNX3 RXRA RYBP SCG2 SERPINA3 SET SETDB1 SGK1 SHC1 SIN3A SIX5 SKIL SMAD1 SMAD2 SMAD3 SMAD4 SMARCA2 SMARCB1 SMARCC1 SMARCC2 SMARCD1 SMC3 SMURF1 SP1 SPI1 SPTA1 SRC SREBF1 SRF STAT1 STAT3 STAT5A STAT5B STS SUFU SUMO4 SYK SYNE1 TAF1 TAF7 TAL1 TBL1XR1 TBP TCEA1 TCF3 TCF7L2 TEAD1 TEAD4 TERT TFAP2A TGFB1 TGFB1I1 THRAP3 THRB TLE1 TP53 TP73 TPT1 TRAM1 TRIM28 TRIP4 TRRAP TUBA4A TUBB1 TWIST1 UBQLN4 UBTF USF1 VAV1 XRCC5 XRCC6 YAP1 YBX1 YWHAE YY1 ZBTB16 ZBTB7A ZCCHC14 ZFPM2 ZMYND11 ZNF143 ZNF148 ZNF263
